Paper: PMC6167950 (part 1 of 2)
Gene lists read by software from the paper's tables and supplementary files (Rummagene). Names were converted to human gene symbols, whatever the organism studied; row order is not kept.

Column: sdata2018198-s3.xls-Sheet1-geneID
Caption: Supplementary Table 1
Genes (2223): SYNGAP1, H4C8, BST1, CHRAC1, CDC23, DEPDC1, PDE12, ILK, AFAP1L1, EIF3M, GPN3, TSPAN31, PARVG, MBOAT1, NDUFB4, SEC24D, RNASE1, GMIP, KIF14, LCLAT1, LPAR6, AHNAK2, EPS8, ZNF444, TICRR, CALR, ARHGEF6, EIF4H, LMBRD2, PPP3R1, DUSP16, NDUFA1, E2F2, ESR1, ZNF593, PGRMC1, CA12, ATL3, GPX3, STK32B, TUT7, PIGT, PLEKHB2, PCBP1, B3GALNT1, TUFM, NDUFB5, MEGF6, DHRS7, FAF2, KDM6B, LST1, METTL9, SHISA4, NIPSNAP3A, RTN1, USB1, CNOT1, CYB5B, KCTD20, NES, PPIL1, KNL1, ZFYVE27, PLBD1, GTPBP2, SPG7, EXO1, MTPN, CD93, SUPT4H1, PEBP1, YPEL5, H4C1, PRPS1, DAZAP2, TP53, CSTF1, SUCNR1, PPA2, THBD, ZMIZ2, TMEM86A, MYL12B, AP1S2, BTBD1, ANAPC10, GREM1, HADH, VAT1, ADARB1, RASGEF1B, RHOA, EEF1A1, FHAD1, SAFB, GPR82, IK, DBI, GATM, PDIA6, LUC7L3, POLR2K, LTA4H, KIFC3, DRC4, TNK2, LYAR, AIG1, TOM1, TIMP1, WDR19, SERPINB9, NR1H3, FRY, CCNE2, CD4, GAS7, EMP2, RPS15, HOOK2, ADK, TMED7, LMF2, ACLY, RPLP0, EIF3G, FUS, C1QB, GGH, EML3, CFAP44, LRRFIP1, PSME3, GOLGA7, RNF181, SRPRB, CLPTM1L, ABHD3, SLC15A4, APH1A, MMP9, RPA2, KDELR1, RPS8, SCRIB, RHOU, OST4, VPS37C, BRK1, TLR7, VDR, DERL1, NBR1, CYRIB, SCAF1, DHFR, ANKUB1, DAP3, TRIQK, PHF19, SURF4, MINK1, RPS4X, M6PR, NDUFB10, SPIN1, SLC35E3, POFUT1, MAN2B2, BOD1L1, S1PR1, GPR34, ENO1, PARP10, AOAH, ECHS1, MDH2, SHC1, TATDN3, ATRX, NOP10, PICALM, SLC40A1, IKBKE, MAD2L1, UBE2G1, GNAI2, BCL9L, PCM1, YTHDC2, UPF3B, F8, SH3D19, ITGA3, SLC25A6, SFSWAP, RPS13, PCTP, CCNA2, SRGN, NAIP, LRRC8C, SLC16A7, TMEM37, MRPL10, H1-2, LYVE1, NDUFA6, TC2N, TLE4, CDCA2, TIFA, H2BC14, GOLPH3, IL20RB, MRPL9, H2BC6, H2AC15, ATP5MJ, RAB11FIP1, SLTM, MANF, C4orf46, SPARC, MFSD1, COX6C, SNAPC4, LEPROTL1, AOX1, NDUFS4, IPMK, PPP1R37, TECPR1, SGSM2, ANKRD36, DNAJC2, PCYOX1, PRKACB, CCDC117, MLLT6, PFDN4, CMTM3, CD99, KANK2, MYO18A, ULK2, FBXO4, DERA, CCDC88B, COL6A2, RPS26, STS, SMIM3, CNTROB, RFX5, STXBP1, GGA1, MAD1L1, PECAM1, COX7A2L, F3, RAB5B, MOB1A, ARCN1, VSIG4, H2BC21, ANO6, SART1, PRKAA1, AMZ1, SGO2, GGTA1, HADHA, DYNC2I1, UQCR10, GNA15, COX5B, RAB1B, RFC5, HTR2B, RPL27A, AP2S1, NDUFAB1, ORC6, POLR1B, ANKFY1, UBB, SP140L, ARMCX4, TLDC2, ARID3A, QARS1, TUBG1, SNAP23, MARCHF2, BLVRB, SGSH, TPP1, DPY19L1, RGS12, PGD, COL23A1, SPTSSA, A2M, PFDN5, KCNE3, S100A9, SERPING1, ZWINT, OGDH, UBE2A, GPR155, NOTCH3, UBE2T, MTUS1, FUCA2, LAMTOR5, ARF1, CD226, CDC25C, ZNF580, CDK5RAP3, ATP5MG, LILRA5, COX17, PATJ, FGR, MRPS35, PRPS2, AKAP8L, SNRNP70, ANXA2, C13orf46, SAE1, SLC22A15, CDC50A, APOC1, PAK2, NLRC4, LAMA3, CTIF, AXIN1, EMILIN1, SMAP2, COPZ1, H2AC14, SRSF11, DIAPH3, TMT1A, SELPLG, UXT, CYTH1, SULT1A1, RGL3, NSL1, BLNK, DMTF1, STMN1, UQCRH, NRP1, STX4, SLC17A9, FDFT1, CCDC88A, BRD10, NCAPD3, MMP8, MFAP3, RHOG, STX12, SRP14, ATAD2, CD274, KIZ, VAMP3, COX7A2, CD200R1, PER1, SEPHS1, GYG1, L3MBTL1, CAPNS1, SDF2L1, STOM, RAB33B, PLEKHH3, SLC22A1, CKAP2, UBE2C, HAT1, VAMP8, TMEM50A, CSK, TUBA1C, CTSD, QPRT, SV2B, MAT2B, ADA, RNF167, PIGK, PDIA4, CD46, CCR1, ZNF316, SDCCAG8, HLA-DRB1, PTP4A1, NR4A3, KLF3, HLA-DRA, UBA1, RHOB, LSM4, ANKDD1A, SLC35F6, MLKL, CDC42, RPL30, CNOT9, LGALS3BP, POLQ, NEB, RPL38, BTG2, DPYSL2, TMEM170B, AURKB, HERPUD1, C5, XRCC6, KMT2D, EVL, VNN1, MEAF6, NCAPH, RPN2, AIFM3, PPP1CA, ATP1B3, NUDT1, KIFBP, HACD4, CNN2, WDR76, STRADA, GNPDA1, PARK7, NPC2, H2AC6, RGS3, STIL, HSBP1, STYX, TUBGCP6, SRI, CHMP5, SPRED1, SLAMF7, HSPA1A, SNX8, ARID4A, MAP3K1, HJURP, DCHS1, ABRACL, DESI2, SPTBN5, ESCO1, NCOA4, COX7B, H3C10, H3C7, ZMIZ1, WEE1, HSF4, CCNL2, LMAN2, GLTP, CHD9, RPS24, FEN1, TMEM9B, PIK3CG, ATP5MC3, C5AR1, FRMD4B, SSR3, NINJ1, ZNF367, PSEN2, PFN1, MAMDC2, CDC25A, ZWILCH, SEC61A1, FSCN1, VKORC1L1, MMD, BRIP1, RP2, UNC93B1, RPP30, AAR2, KCTD12, ITPR3, CDKN3, SEC61B, CENPA, PDZD11, VMA21, CLEC10A, KLHL13, ATG9A, NUTF2, CCDC88C, MPC1, SEC31A, ACTB, CD28, TGFBR2, TMSB10, GOLGA3, CD9, MORF4L2, ATF3, ABCC3, FXYD5, TNFAIP3, FPR1, GAS2L3, SLC25A43, ESD, RPL13, ANKRD36B, CASS4, PDK3, HSD17B14, NUCLEOLIN, HYCC1, GEM, ABR, APOL6, FAM124B, NDFIP1, MICALL2, NCAPD2, KDELR2, CERS6, SLC35A5, AGPAT4, ATP5PO, MYL6, MS4A4A, DYNLL1, LY96, PPFIA4, MAN2B1, AHI1, SRC, EHBP1L1, SNX14, KAT2B, CTTN, TMEM14C, TMX4, RAB14, PUDP, FCGR2B, ITGA9, PRKAG1, CDC45, CNEP1R1, CHD3, VEGFA, MARCKS, CYTH2, SUMO2, STXBP5, ZSWIM4, CYBRD1, EID3, CCDC93, AP1M1, KEL, PTGS1, ZNF579, PLEKHF2, BCAR1, NSRP1, RPS29, RPS3, APOBR, SNRPD2, HIPK3, IFITM3, C1GALT1C1, TGM2, PCSK6, SFI1, PHF21A, CCT3, FHIP2A, HLA-DMA, COMMD8, HLA-DRB5, CPEB3, INO80E, HACD2, LSM5, ORMDL2, GRIPAP1, PSMB3, TBL1XR1, GOLT1B, ZGPAT, GLO1, CDK14, ENPP4, COMMD6, CENPU, TMEM245, CLEC12A, MAFF, TNFRSF11A, B4GALT1, CCL24, ATP6V0B, TMEM109, POLR2G, CUL9, ZNRF2, NDUFS5, ATP5MC2, MFSD11, RALA, ANXA6, HLA-DQB1, SSR1, PKD2, ESF1, SLC16A3, RPL27, RPN1, SKI, ZNF594, RAB6A, SCD5, GLIPR1, SERINC3, MLYCD, MMP1, F13A1, PABPN1, RPL37, ADAMTS6, IRF8, TREML1, SETD7, STARD9, DZIP1L, FCN1, RPL23A, UPF2, WDR1, MPEG1, VTA1, SLC25A46, ZNF185, CDC37, TDRKH, UTRN, ASH2L, NME4, HECTD2, KCNE1, FUNDC1, IL16, RPL18, PPIA, CROCC, TMOD2, CCNY, POGLUT3, SREBF2, CLIC1, BLVRA, SYT6, PI4K2B, MCTS1, FAM20C, ERG28, SNX17, PSMC4, H4C13, ENDOD1, UBALD1, RNF7, NCKAP5L, COLEC12, PDP1, GABRR2, ATN1, SOCS3, H2BC8, ALG1, MGAT2, OTUD7B, TPM3, REEP3, DDX55, NDUFB9, REPS2, PRELID1, GTF2A2, PRKACA, OAT, MKI67, AKIRIN2, RDX, DSTN, FGD5, SLC49A3, DPY19L4, C1QC, PHTF2, PIGH, GPRASP1, PRIM1, CD164, CDKN2C, ZNF462, OAS1, ENOPH1, GOT2, PLB1, PLK3, RAB8A, PHB1, CHP1, SPTLC2, ETFA, H2BC5, SSR4, TM4SF19, PHF5A, SHPRH, AURKA, AUTS2, PLAAT4, PKIB, SPTBN4, PRNP, CCDC154, GON4L, ACAA2, GLRX5, CCNB2, LZTS2, RAD51, DNASE1L1, MUC20, TNPO1, PIDD1, GSDME, ELL2, PTPRA, ABCB10, RRP1, NEK7, H2AZ1, RNF138, TMEM63A, RAC1, RPL22, SEMA6B, AKIRIN1, RPS28, VAC14, ADA2, TBX19, SCIMP, SDC3, H2AC4, BNC2, MZT1, TNFAIP8, STARD7, ASF1A, NNT, CDC27, PPP1R15A, XYLT1, TMPO, ATRAID, TMED10, TIMM8B, PPP6C, CTSS, OPTN, HLA-DPB1, KPNA2, CLASRP, SF3B3, HMGB1, SSR2, B2M, MPHOSPH8, CHTF8, TTK, CDH23, NAGA, CDK6, FCER1G, RACK1, RABGAP1L, CD22, BTF3L4, H2BC18, YJEFN3, FCGBP, DCAF12, ZNF407, EIF3D, GTSE1, H3C13, TLR8, KNTC1, TAF12, CIC, MTIF2, PNN, SLC7A6, PDLIM7, FAM50A, APAF1, PRCP, H2BC10, ECHDC2, PCDH12, CCNB1, CHST14, KIF24, ETS2, RPL32, VPS11, SMIM19, ZNF512B, FBXO33, CKAP2L, KCNK6, MEF2C, LMTK1, TMBIM6, FBXL19, CCR5, CUL7, EIF3H, NUPR1, TMX2, RAB5C, SNRPC, RPSA, PGS1, LAPTM5, AMDHD2, MBNL3, FKBP1A, IDH2, PLA2G4A, GMFG, ENGASE, CS, EGR2, H4C5, KIF11, ZNF783, SLC5A3, RAPGEF3, CLIP4, MTCH2, BHLHE40, SECTM1, FBRSL1, CPVL, TMCO1, SMIM20, CATSPER2, TAF1C, TSPAN15, UAP1L1, ARF6, CD59, DNAJB1, TSN, SPCS3, GPR137B, CKS1B, PRUNE2, PFKFB3, KLHDC3, TBC1D2, PLD3, SGK3, CMPK1, KDM3A, OSTF1, RPS23, CDK1, CIT, CFD, DEPTOR, CYCS, TRIO, SDHD, ADM, VDAC3, H2BC13, PRDX3, MRPL18, RSU1, KPNA6, RRM1, RPL4, E2F8, GLCCI1, RFC2, UQCRFS1, CEP295NL, D2HGDH, TNFSF14, ASPM, RPL10A, BPTF, MICAL1, AKAP9, BCL2, YIPF5, SETD1A, TPST2, PNP, CYP2U1, EIF3L, PMFBP1, MYO15B, H4C3, ATP5F1E, NCOR2, RAPGEF1, TM9SF2, CYBA, PGGHG, SETD1B, CACTIN, CLSPN, SAR1A, PHLDA3, UPF3A, PPP1CC, MAP3K12, ALDH9A1, MRPL17, VBP1, HSPA1B, TFRC, ZFP91, TPM2, TLE3, SELENOO, MSANTD3, MAP2K1, ENOSF1, MICAL2, SH3BGRL3, CALCOCO1, PDE1B, RPS6KA2, TCF7L2, CISD2, PID1, FAT4, SLC39A9, DAD1, SNRPE, STRADB, ALDH1A2, FGL2, BTBD19, RPS11, CTSC, ESCO2, MAN1A1, OLFML3, ATP6V1C2, RPL14, CASP10, SAMD4A, EGLN2, ZEB2, PRC1, CMTM6, BCAT1, MIB2, RBM25, MRPL15, RPL36, TNFAIP1, TSPYL2, CDC6, CENPQ, KCNJ1, SDS, SCAMP2, H2BC17, SMIM30, SLITRK4, FCHSD2, ELOB, PSMB8, ACP1, PILRA, RFC3, TLR2, H2BC3, RANBP1, ELMO1, NIPSNAP2, BLTP2, FAM111B, ARPC5, CIAO2A, ACTR1A, LANCL1, SMU1, ATP5F1B, DR1, SRRM2, GALC, MRPL13, ACTR2, CREBL2, C6orf163, AP1G2, RAN, ZC3H13, PDIK1L, RPS7, SELENOK, HMMR, H2AX, MTA2, SLC28A3, GANAB, TNFRSF1A, KIF16B, OPHN1, IGF1, TM9SF3, ITGAM, UBE2E3, PHRF1, IL2RG, GDI2, DCPH1, ICMT, JAKMIP2, PATZ1, PTTG1, LSM3, FLI1, PIK3R6, NDUFB1, FBN2, RPS20, CDS2, NABP2, WHRN, JAZF1, XPO7, NCSTN, TMEM248, AP1B1, GSDMA, ME2, PPP2R5D, SUCLG1, KIFC1, AHCY, CPED1, RELL1, YPEL2, TK2, MRPS27, MOB1B, RPL21, KLHDC4, YWHAQ, ZNF589, VDAC2, CHI3L1, CNRIP1, ADRB2, DHX34, CNBP, PDCD2, RNASEH2A, CDC20, APMAP, IDH1, STT3A, SLC7A7, WLS, PLA2G7, PLTP, ATP1B1, CEP55, LBR, SPP1, HLA-DPA1, AVIL, RORA, DMD, TMEM131L, LRP11, SOX13, CAP1, SEC11A, PAQR5, SHOX2, ARHGDIB, CD48, HSD17B12, RAB2A, LRRC69, GPD1L, FOXM1, TCF12, LNPEP, MDH1, ARNT, UCP2, STARD3NL, PON2, MRPL37, MRPS23, CENPH, TRIM56, C3AR1, SERF2, SYPL1, RBMS2, CLTC, SNX18, ERCC6L, CD53, CALM2, H2BC11, SPCS2, DDX46, BUB1, SLC30A7, CLCN7, CDC42SE2, GSDMB, KRAS, ARHGAP22, TMEM44, OXA1L, TUBA1A, EIF4E3, LRATD2, RGS1, SMARCD2, TOMM7, UBA52, SCPEP1, REEP5, MTERF4, FZD1, LMBRD1, TOP2A, CD209, GASK1B, HTATSF1, SGPP1, CNIH1, CCDC152, MRPL45, UHMK1, HK3, GABBR1, SF3B4, GIGYF1, PRKAR1A, H2BC12, SELENOP, MREG, AIMP2, STC2, MAPRE2, GART, DGKA, PRKRIP1, FOLR2, SLC7A8, HELB, MELK, FAM168A, HADHB, C1QBP, SESN3, PSMB4, CEPT1, C19orf53, EPS15, CYTH3, KIF15, LGI2, AZIN1, TNFSF8, LSM12, SLC38A12, PPARD, GDE1, TCF19, ST18, CARMIL1, QKI, TMED5, RBM19, GOLGA7B, TCIRG1, DUSP6, PPP1R9B, ACTG1, PCNA, PTRHD1, UBQLN2, GHITM, H2AC16, ABCD4, CDK5RAP2, H2BC4, SPTLC1, MAF, ITGB3, GEMIN6, COL7A1, SPN, TOMM20, MGST1, CENPI, ABCB4, EZH2, ACVR2A, SLC25A29, REC8, PRMT1, AGER, LRTM3, SAFB2, CAPZA1, S100A4, PHF14, ETS1, GPSM2, ATG16L2, MRC1, FTL, OAZ1, PTGFRN, CTBS, EMP1, COXFA4, OSTM1, HLA-E, ATP2A3, CCDC146, GPX4, NDUFB3, MRPL34, COPS3, TAF9B, FUNDC2, UBL5, TMEM33, NRROS, GLS, ITGAX, RAI14, GOLGB1, PHLDB1, SSBP2, DYRK3, KLF8, PYCARD, ALOX5AP, RPL10, MAPK13, ACAP3, CCNC, SUMO3, RAPH1, SPHK1, H3-3B, AGRN, ARPC1B, NDC1, SLC43A2, TACC1, TP53INP1, DAB2, SEC23B, CUL4B, SIAH2, UBE2D2, DERL2, CD47, ANKRD11, PNPLA7, SLC26A11, FAM133B, ACTL6A, TNRC6A, ZNF292, MANEA, RPL26, THBS3, FBRS, RSL24D1, SNAPIN, PRELID3B, CRISPLD2, S100A6, GPC4, TAFAZZIN, PHF11, PTPRJ, YTHDC1, NFKB2, BIRC5, PNRC2, GAL3ST4, SLC9A6, EOGT, SLC25A5, RNPC3, TMX3, CAT, UPP1, ABCC4, TCP11L1, FAM220A, PPP3CB, HRH2, PCF11, CYFIP1, UBE2L6, CELSR1, POLR2J2, PALD1, RPL7, SMG8, IRAK1, PAQR7, SNX6, IFITM10, SEC31B, CORO1A, CRABP2, SH2B1, SFT2D2, HLA-C, RPS27L, KIF18B, C14orf119, LPL, ANKS3, PCMT1, BHLHE41, DCP2, HGS, RASSF2, MAN2A1, TXNDC12, TMBIM1, MCM5, DNHD1, TRIM66, ATP8B1, HEATR3, ZDHHC4, COLQ, LPGAT1, HDGFL2, ELMO2, MAN1A2, ABCC10, ASF1B, MB21D2, PBDC1, CD74, BACE1, HPRT1, RPL12, FNIP2, CLDN7, TXNDC16, RPL35A, NUSAP1, DLGAP5, MCMBP, AGAP3, ETV5, IFITM2, TRIP10, PXDC1, ARL6IP1, DOCK3, SARAF, FBXL3, FANCI, LMNB1, EFR3A, ARL6IP5, GINS1, UHRF1, FRMD3, DNAJC21, ZFYVE28, NLRC5, KMT5C, DRAM1, EMC8, LRSAM1, EHD4, MSR1, MAPK1, MCM2, ZNF160, ARF4, GALNT11, HCCS, MRPL3, SNRPG, UBR7, CSAD, FNBP4, DHCR7, EIF3E, CABIN1, RGS10, RPL23, BDP1, PPL, ZNF251, SPACA6, BAZ2B, ELAVL1, MNMIP1, H3C8, MND1, RBP7, PLK4, PRKDC, CCNF, CCDC92, BMI1, PLP2, BBS1, DSP, NUP43, VASH1, TCEAL8, ALG10B, LY86, TINF2, RAB39A, SLC39A10, DNAJC15, ZMAT3, DESI1, RPL18A, ZNF91, PRKCA, NDRG3, PRR12, HLA-DOA, PIM1, USP1, MROH1, FAM228B, SPC25, CCDC102B, NSMCE1, HIVEP1, MS4A4E, SYT11, POMP, FOXN2, MRPL42, TENT2, PET100, ECM1, COPS4, TPRG1, TRIM41, LEO1, H2AC21, NSA2, IL7R, PPP1R12C, HNRNPK, GCC2, SDHB, RPL19, OGFRL1, TSEN15, HCST, MGAT5, KCNC4, LPCAT2, SPSB1, COX7C, RPL15, STING1, ARHGAP19, SH2B3, SELENOF, CLN3, MRPL33, BTF3, RFWD3, DOT1L, KLRD1, PNISR, MBD4, EIF3K, MCUB, TK1, CRKL, CCDC9, TM9SF4, ARL2BP, HMG20A, SULT1C2, IPCEF1, LGALS1, CAB39, ATP5MK, CBLB, RRM2, GNS, KLHL18, HNRNPF, GARIN1A, OTULINL, PTMA, METTL22, CWF19L2, CD14, HINT1, KRI1, C1orf54, MRO, SAR1B, PDE7B, IGFBP4, STON2, ADGRE1, CMYA5, RPL9, GNB4, F2RL3, GDPD1, RPL7A, JAGN1, KIF4A, MME, AGFG1, NDC80, PFKFB2, CNOT12, YPEL4, LAMP1, RTN3, KCNJ15, XPO6, DCTN4, NAXE, PLCB2, PARP1, RNF114, C5orf15, HVCN1, TRAM1, ATXN7L3B, GLUD1, BCL2A1, NEIL3, H2AC11, SCAMP3, ZNF721, ANP32B, AIF1, RBBP7, COX6B1, RPL31, VEZF1, ATF6, PFKP, PDIA3, ZNF37A, ELOVL5, MYBL2, COL27A1, WDR82, TNFRSF14, IWS1, SLC25A1, NBPF26, GSTP1, SLC22A5, UBC, KCNJ2, CTDSPL2, EME2, H2AC20, MBNL1, NUP155, SCOC, SDF4, TIMMDC1, SH3PXD2B, CEP164, NAV2, LAMP2, FIRRM, HEXIM1, SIGMAR1, APOBEC3B, MRPL24, ESYT1, COL6A1, C6orf62, PIK3C2A, MELTF, CCDC9B, NEK2, KALRN, TXNDC15, HMGN2, SLC9A9, ERICH1, SLC25A20, NUF2, TM2D3, PIMREG, EMC4, DCK, DST, PRDX4, OPN3, DTL, CLEC11A, PNKD, C1GALT1, ZBTB7C, RPS27, PYGL, RPL34, MCM6, SPPL2B, RPL5, SLC38A10, GNG2, ATP5PF, ZDHHC2, ST6GAL1, BCL3, SYNGR2, STK17B, RGS18, GPX1, CD33, PPP2CA, WNT2B, CCNG1, LAMTOR2, NUDT5, EIF1AX, HIGD1A, NUP160, NT5DC2, CTSO, SLC11A1, CCDC126, ANKRD12, SAP18, SLIRP, DDX39B, RNF130, FAM193B, ZNF26, AMFR, CTSA, PPT1, ERH, RPL35, PRPF8, GMFB, RNF13, TP53BP1, LENG8, PRDM15, POLR2D, ARPC3, MCM3, ARG2, SKA3, CEP72, SNX3, SLA, H4C6, H2BC7, CCDC6, SLC25A3, FLT1, FAM120AOS, EEF2, TUBB2A, H2BC15, BMS1, CRYL1, SEC23A, SLC48A1, MAP1A, MC1R, BRI3BP, KDM4B, POLR2J, TSPAN33, MCM10, UQCRQ, FCER1A, NRIP1, TMEM123, RPS3A, USE1, MAGT1, RPL39, TAP2, CLN8, TIMP2, CSTA, IRAG1, HYPK, RBBP4, PLXNA3, ARID4B, GRAMD4, CDCA5, SLC16A1, SLC38A1, GLCE, TMEM106C, AK3, AP2A2, CENPK, TMEM59, ACAT2, C1QA, IKZF3, DCLRE1B, PPIB, MS4A6A, KMT2B, NUDT19, PRKAR2B, BCAT2, NHLRC2, H3C1, H2AZ2, MYL12A, ELOVL1, NUMBL, WDR36, EVI2A, IL18BP, HELLS, JKAMP, MGST2, SUMF2, SLC12A8, TUBG2, NCAPG, EIF4EBP2, DEGS1, DOCK9, MYH3, LYPLA1, MACROH2A1, VWCE, SGMS1, TOX2, SLC66A3, ATG4C, OGFR, PPP1R2, GIMAP2, ARSB, SLC1A2, PDK4, CLPTM1, GLB1, IL13RA1, ATP5PB, GET4, TROAP, UQCC2, HAX1, ACIN1, RPGR, IRF3, SUZ12, CC2D1B, JPT1, CHCHD2, CBL, MAPK8IP3, EEF1B2, LTAP1, UBE2E1, LIPA, SPOCD1, RPS2, CREG1, H2AC12, RPA3, NUDT21, BIRC3, PPP2CB, BUB1B, P2RY8, ZFC3H1, MVB12B, TYMS, EIF1, CENPF, S100B, CEP250, GOLGA4, CST3, SERP1, FEZ2, DNAJB11, ANXA7, NPTN, TUBA1B, MILR1, GYPC, COL9A2, TIMM23, TNRC18, TFDP1, TMEM230, XBP1, SHISA5, TM2D2, IMPDH2, SLU7, H4C4, DEPDC1B, IER2, CARD16, DDX27, SLC39A1, DDOST, SFT2D1, ARPP19, IFI30, CHMP2A, PFDN1, FBXO5, PPP1R13L, CERS2, H1-5, TGFBR1, FAABTP, METAP2, SELENOT, SESN1, SH3BGRL, SQLE, H4C9, ZCCHC24, GMPS, SLC71A2, RILPL2, G3BP2, CDCA7, HLA-DQA1, KIF20B, NBDY, CSF1, PSMF1, ANKRD36C, RNASE6, PTDSS1, FCHSD1, RPS21, LRRC4, DAP, RAB11A, TLR1, IQGAP3, RPS16, ACAP1, ATP8B4, TMEM147, ADAR, LRRC40, NT5E, CD302, PPP1CB, LAT2, HSPA8, PRUNE1, PHB2, CPD, CCDC191, CAPZA2, CD180, ATP6V0D2, NUP205, RPS17, MZF1, SYNE1, LRRC58, LAMTOR1, SLBP, EIF5B, IFI44, CSE1L, DEF6, ANKMY1, ACTR10, ADIPOR1, SC5D, FAM199X, COL24A1, ATRN, UQCRB, LPIN3, RPP25, USP5, SURF6, NEU1, SBNO2, JTB, TENT5A, DENND2D, SPCS1, MCM4, ALDH6A1, NEK11, PAQR3, TXNIP, MS4A14, CYBB, SLC30A5, NEMF, YWHAE, HACD3, RBM6, SLC4A7, TMEM203, RPS14, BAALC, KYNU, YIF1A, PAPLN, RPS5, ADAM12, RPS6KA3, CUTA, SEC24A, RPS18, NDRG4, CDK10, DDRGK1, LMO2, CYSLTR1, GCNT1, GPR65, TMEM97, ARMC1, RSRC2, H2AC8, TMED2, CAPZB, NOL3, RNF141, TOM1L2, NFATC2, CSF1R, CEP131, VPS26C, ATP5F1C, SPC24, CEP112, PLPBP, LAPTM4A, TNIP1, CENPO, H3C6, KIF2C, LRRC25, RABEP2, CRTAP, EMB, ATP6V0E1, TNIK, NBPF19, ODF2L, UBE2N, FBXO8, SKP2, TM7SF3, RPS15A, SUSD1, TIPE2, RNF144B, TJAP1, STARD4, FPR3, SRD5A3, BARD1, MLPH, RPS6, SHMT2, RBM3, HTRA4, CNIH3, ZMPSTE24, BRCA1, RAD51AP1, CCDC57, HGF, CYP20A1, TMED4, KIF20A, PPP2R3A, MADD, PKD1, CHD2, CXCL16, H2BC9, SKIC8, DLL1, TMIGD3, DIPK2A, TMEM209, HSD17B11, PRR11, OXCT1, FBXW11, TMEM135, RTN4, H3C11, MMADHC, NUP98, H2AC13, FUCA1, ITGA4, APEX1, DUT, PTGES3, TMEM41B, TCN2, ATP5F1A, NEMP1, FCGR2A, GOLGA8H, PDE4DIP, MROH7, FAM91A1, ZNF224, TMEM119, ANKRD26, AKIP1, MAMDC4, ANLN, RPL37A, TCTN3, KIF22, CACNA2D3, SLC25A12, RAB4A, PHF6, ITGA2, MTMR6, TAS2R4, RALGDS, INF2, RPS12, GAPDH, ARAP1, DDX6, ADIPOR2, SCRN1, PRAM1, KCP, PLEC, VPS29, SMAD3, PAK1, TMEM126B, ME1, RCN3, EIF3A, EFCAB14, RCBTB1, SRP9, SMPD1, RPL29, FCGR3A, MAB21L3, SKA1, CAMKK1, TSPO, TUBB, MNT, S100A11, RPL24, RFK, RPL11, EVC, TTLL3, SYNJ2, UNG, CCDC171, HPSE, ITGA10, SNRNP40, RTRAF, HHEX, SHCBP1, H4C2, VNN2, IPO5, TPT1, COX4I1, RAD54L, GINS2, ERC1, SLC46A3, KIAA1191, TPX2, BID, SLC46A1, INTS1, MMGT1, HLA-A, HIPK1, BST2, IL4I1, SF3B6, TM6SF1, OSTC, AP5B1, DRAM2, RFC4, ATPAF1, TSNARE1, FCGR1A, IFNGR1, EIF3F, FECH, CCT4, H1-3, OSER1, ANKRD13D, ZNF692, RAB32, MAN2C1, RPS25, LIMK1, CDCA8, PSMD8, RB1, OBSCN, KIFC2, COMMD2, CHMP4A, AKAP17A, CKS2, PIK3AP1, CREB5, UBE2S, HS3ST2, RPS27A, ITM2B, CIDEB, BAG4, SAMSN1, RING1, NCAPG2, CCL22, ERAP1, FOXRED2, PSMD13, C6orf120, IDI1, MAGI2, NOXA1, TMEM106B, TYROBP, RPL8, RMND5A, KLF11, GIMAP6
